Source: Rummagene, which extracts columns of genes from supplementary tables. Genes are given as human symbols even where the study used another organism, and not in the table's order.

Genes (13): APOE BTG1 CEBPD GFAP HES1 MT3 NGFR NRXN3 NTRK2 PROM1 S100A6 SLC1A3 TIAM2
Column: 41467_2025_60194_MOESM1_ESM.pdf-0-Gene_or_marker

Genes (2291): A2M AAK1 AAMDC ABAT ABCA1 ABCC3 ABCD3 ABCF1 ABI2 ABRACL ACADM ACAT2 ACER3 ACOX2 ACP1 ACSL3 ACTA2 ACTB ACTG1 ACTL6A ACTR3 ACTR3B ACYP1 ADAM9 ADAMTS3 ADD2 ADD3 ADGRG1 ADGRL3 ADGRV1 ADH5 ADI1 ADK ADM ADRM1 AGO3 AGPAT5 AHCYL2 AHNAK AHR AHSA1 AIF1L AK1 AK3 AK6 AKAP1 AKAP12 AKAP13 AKAP6 AKAP9 ALDH1A1 ALDH1A3 ALDH7A1 ALDH9A1 ALKAL2 ALYREF AMD1 ANAPC11 ANAPC15 ANAPC16 ANGPTL4 ANKRD9 ANKS1B ANLN ANP32A ANP32B ANP32E ANPEP ANTKMT ANTXR1 ANXA11 ANXA2 ANXA6 AOPEP AP1S1 AP1S2 AP2S1 APC APC2 APLP1 APOE APP APPL1 APPL2 AQP1 AQP4 AR ARAP2 ARF3 ARFGAP3 ARHGAP10 ARHGAP11A ARHGAP24 ARHGAP29 ARHGAP33 ARHGAP5 ARHGEF9 ARID1B ARID4A ARID5A ARID5B ARL3 ARL4D ARL5A ARL6IP1 ARL6IP5 ARL6IP6 ARNT2 ARPC1A ARPC1B ARPC2 ARPC3 ARPC5 ARPC5L ARPP19 ARRDC3 ARX ASAH1 ASCL1 ASF1B ASPH ASPM ASRGL1 ATAD2 ATAD5 ATF4 ATF7IP ATG3 ATOH8 ATP13A2 ATP1A1 ATP1A2 ATP1B2 ATP1B3 ATP2A2 ATP2B1 ATP2B4 ATP5F1B ATP5F1C ATP5F1E ATP5MC1 ATP5MC3 ATP5ME ATP5MF ATP5MK ATP5PO ATP6AP1 ATP6V0E2 ATP6V1G1 ATRX ATXN1 AURKA AURKAIP1 AURKB B2M B3GALT1 B3GLCT B4GALNT4 B4GALT1 BAALC BACC1 BAG2 BANF1 BARD1 BASP1 BAX BAZ1A BAZ1B BAZ2B BBLN BCAP29 BCHE BCL2L12 BCL3 BCL7C BDH2 BEST3 BEX1 BEX2 BICD1 BIRC5 BLM BLOC1S1 BMAL1 BMERB1 BMP7 BMPR1A BNIP3L BOC BOLA2 BOLA3 BPTF BRCA1 BRCA2 BRD7 BRD8 BRINP1 BRIP1 BSCL2 BTF3 BTG1 BTG2 BTG3 BUB1 BUB1B BUB3 BUD31 BZW1 C11orf96 C12orf75 C18orf32 C19orf53 C1QL1 C1QTNF6 C1orf122 C1orf35 C1orf54 C21orf58 C6orf62 C9orf40 CA12 CACNA1A CACNB2 CACNG8 CACYBP CADM1 CADM4 CADPS CALCOCO1 CALD1 CALM1 CALM2 CALM3 CALU CALY CAMK2N1 CAMTA1 CANX CAP2 CAPZB CARHSP1 CARMIL1 CASD1 CASP8AP2 CASTOR1 CAV1 CAV2 CAVIN1 CAVIN3 CBR3 CBX1 CBX3 CBX5 CCAR1 CCDC14 CCDC160 CCDC167 CCDC18 CCDC28B CCDC34 CCDC80 CCDC82 CCDC85B CCDC88A CCDC90B CCL14 CCN1 CCN2 CCNA2 CCNB1 CCNB2 CCND1 CCND2 CCNE2 CCNF CCNG1 CCNI CCP110 CCT2 CCT4 CCT5 CCT6A CD24 CD320 CD44 CD47 CD59 CD81 CD9 CD99 CDC20 CDC25B CDC25C CDC27 CDC42 CDC42EP3 CDC45 CDC6 CDCA2 CDCA3 CDCA4 CDCA5 CDCA7L CDCA8 CDH4 CDH6 CDH7 CDK1 CDK2 CDK2AP1 CDK2AP2 CDK4 CDK5RAP2 CDK6 CDKN2C CDKN2D CDKN3 CDO1 CDON CDT1 CEBPB CEBPD CEBPZOS CELF2 CEMIP CEMIP2 CEND1 CENPA CENPE CENPF CENPH CENPK CENPL CENPM CENPN CENPO CENPQ CENPS CENPU CENPV CENPW CENPX CEP135 CEP152 CEP295 CEP55 CEP57 CEP57L1 CEP70 CEP78 CEP97 CERT1 CES1 CETN2 CFAP298 CFI CFL1 CHAF1A CHCHD2 CHCHD3 CHCHD5 CHD1 CHD7 CHEK1 CHL1 CHLSN CHN1 CHPT1 CHRM3 CHRNA9 CHST7 CHURC1 CIB2 CILK1 CIP2A CIRBP CIRSR CISD2 CIT CITED4 CKAP2 CKAP2L CKAP5 CKB CKLF CKS1B CKS2 CLIC1 CLSPN CLSTN1 CLU CMC2 CMSS1 CMTM6 CMTM8 CNIH2 CNIH4 CNKSR3 CNN2 CNN3 CNOT7 CNR1 CNRIP1 CNTLN CNTNAP3B CNTRL COA1 COL11A1 COL14A1 COL18A1 COL23A1 COL4A1 COL4A2 COL4A5 COL4A6 COL6A2 COL8A1 COL9A3 COLGALT2 COMMD4 COMT COPE COPRS COPS3 COPS6 COPS8 COPS9 COQ2 CORO1C COTL1 COX16 COX17 COX20 COX5A COX5B COX6A1 COX6C COX7A2 COX7B COX8A COXFA4 CPAP CPE CPNE2 CPNE4 CPNE8 CPXM1 CRH CRIM1 CRIP2 CRMP1 CRYAB CSE1L CSF1 CSPG5 CSRP1 CSRP2 CST3 CSTF3 CSTPP1 CTCF CTH CTNNAL1 CTNNBIP1 CTNND2 CTSA CTSC CTSD CTSF CTXN1 CTXND1 CXADR CXCL14 CXXC5 CYB5A CYCS CYP1B1 CYP2E1 CYP51A1 DAAM1 DAG1 DAPL1 DBF4 DBI DBN1 DBNDD2 DCAF13 DCAF7 DCBLD2 DCC DCK DCLK1 DCLK2 DCP2 DCTPP1 DCUN1D5 DCXR DDAH1 DDAH2 DDIT4 DDR1 DDT DDX24 DDX39A DDX39B DDX46 DDX5 DDX51 DEK DEPDC1 DEPDC1B DERA DESI2 DGKG DHCR24 DHFR DHRS3 DHX32 DHX40 DIAPH1 DIAPH3 DIP2B DKC1 DKK1 DKK3 DLG5 DLGAP5 DLX1 DLX2 DLX5 DLX6 DNAJA1 DNAJC1 DNAJC9 DNMT1 DOCK5 DOK5 DPF3 DPP7 DPY30 DPYD DPYSL2 DPYSL3 DPYSL5 DRAP1 DSCC1 DSEL DSN1 DSTN DTD1 DTL DTNA DTYMK DUSP1 DUSP23 DUSP4 DUSP6 DUT DYNC1I2 DYNC2I2 DYNLL1 DYNLT1 DYNLT2B E2F1 E2F7 E2F8 EBP EBPL ECHDC1 ECHS1 ECI1 ECI2 ECT2 EDN3 EDNRB EEA1 EEF1A1 EEF1B2 EEF1E1 EEF1G EEF2 EFEMP1 EFNA5 EFNB1 EFNB2 EFR3B EFTUD2 EHD4 EI24 EIF2S1 EIF3D EIF3E EIF4A1 EIF4A2 EIF4A3 EIF4B EIF4E EIF4EBP1 EIF4G3 EIF5 EIF6 ELAVL1 ELOB ELOC ELOVL2 ELOVL5 ELP5 ELP6 EMC9 EMID1 EMP1 EMP2 EMP3 ENC1 ENDOD1 ENO1 ENOPH1 ENY2 EPB41L2 EPB41L3 EPB41L4A EPCIP EPS8 ERG28 ERH ERP29 ERRFI1 ESCO2 ESF1 ETHE1 ETV1 ETV3 ETV5 EVA1C EVI5 EWSR1 EXOSC8 EXOSC9 EXTL3 EYA4 EZH2 EZR F2R F3 FABP5 FABP7 FADS1 FAF1 FAM107A FAM107B FAM111A FAM111B FAM117A FAM135A FAM161A FAM181A FAM181B FAM184A FAM20C FAM229B FAM3C FAM43A FANCA FANCD2 FANCG FANCI FAR1 FARP1 FAT1 FAU FBL FBXO32 FBXO5 FBXW7 FCGRT FDFT1 FDPS FEN1 FER FERMT2 FEZ1 FEZ2 FGFBP2 FGFBP3 FH FHL1 FHL2 FHOD3 FIBP FIP1L1 FJX1 FKBP1B FKBP3 FKBP5 FKBP8 FLOT1 FMNL2 FN1 FNBP1 FNDC4 FOS FOSL1 FOSL2 FOXD3 FOXG1 FOXM1 FOXN3 FOXO1 FOXO3 FOXP1 FREM2 FRMD4B FRRS1L FSTL1 FTH1 FTL FUBP1 FUCA2 FUNDC1 FUS FUT8 FXYD6 FZD2 FZD3 FZD5 FZD7 FZD8 G0S2 G2E3 GABARAP GABBR2 GAD1 GADD45A GADD45B GADD45G GALNT10 GALNT2 GAMT GAP43 GAPDH GART GAS2L3 GBP2 GCHFR GCSH GDF11 GET3 GFAP GFPT2 GFRA1 GGCT GGH GINS1 GINS2 GJA1 GJC1 GLG1 GLIPR1 GLO1 GLOD4 GLRX3 GLRX5 GLUD1 GLUL GMNN GMPR GMPS GNB2 GNG10 GNG11 GNG12 GNG2 GNG5 GOLM1 GOLM2 GPAA1 GPC6 GPCPD1 GPD1L GPM6A GPM6B GPN3 GPR162 GPR37 GPRC5B GPSM2 GPX3 GPX4 GPX8 GRIA1 GRIA3 GRIA4 GRIN2A GRIN2B GRK6 GSE1 GSPT1 GSPT2 GSR GSTA4 GSTM3 GSTO1 GSTP1 GTF2A2 GTF2F2 GTF2H5 GTF2I GTF3A GTF3C6 GTSE1 GUK1 GYPC H1-0 H1-10 H1-2 H1-3 H1-4 H1-5 H2AC11 H2AC12 H2AC16 H2AC20 H2AC25 H2AC6 H2AX H2AZ1 H2AZ2 H3-3A H3C2 H3C4 H3C8 H4C3 H4C5 HACD3 HADH HAT1 HAUS1 HAUS6 HAUS8 HCFC1R1 HCN1 HDAC2 HDDC2 HDGFL3 HELLS HES1 HES4 HES6 HEY1 HGF HIF1A HIGD1A HIKESHI HINT1 HINT2 HIP1 HIPK2 HIRIP3 HJURP HLA-A HLA-B HLA-C HLA-E HLTF HMGA1 HMGB1 HMGB2 HMGB3 HMGCS1 HMGN1 HMGN2 HMGN3 HMGXB4 HMMR HNRNPA0 HNRNPA1 HNRNPA2B1 HNRNPA3 HNRNPAB HNRNPC HNRNPD HNRNPDL HNRNPF HNRNPH1 HNRNPH3 HNRNPK HNRNPL HNRNPM HNRNPR HNRNPU HNRNPUL1 HNRNPUL2 HOMER2 HOMER3 HOPX HP1BP3 HPD HPF1 HRAS HRH2 HS3ST3A1 HSD17B10 HSD17B12 HSDL2 HSP90AA1 HSP90B1 HSPA1A HSPA5 HSPA8 HSPB1 HSPB3 HSPD1 HSPE1 HSPH1 HTRA1 HYAL2 IAH1 ICMT ID1 ID2 ID3 ID4 IDH1 IDH2 IDI1 IDS IER3 IER3IP1 IER5L IFI16 IFI27 IFI27L1 IFI27L2 IFITM2 IFITM3 IFT22 IFT25 IGBP1 IGDCC3 IGFBP3 IGFBP5 IGFBP6 IGFBP7 IGFBPL1 IKBIP IL11RA IL1R1 IL6ST ILF2 ILF3 ILK IMMP1L IMMP2L IMMT IMPA2 IMPDH2 INAFM1 INCENP ING2 INSM1 INSYN1 IPO5 IRF2BPL IRF9 ISCA2 ISYNA1 ITGA10 ITGAE ITGAV ITGB1BP1 ITGB3BP ITGB4 ITGB5 ITGB8 ITM2B ITM2C ITPR2 ITPRID2 ITSN1 JAG1 JAGN1 JAM2 JPH1 JPT1 JPT2 JUN JUNB KAT6B KAT7 KAZN KCND3 KCNE4 KCNF1 KCNIP4 KCNMA1 KCNQ2 KDELR2 KDM5B KDM6B KHDRBS1 KHDRBS3 KIAA0586 KIDINS220 KIF11 KIF14 KIF15 KIF18A KIF1A KIF1B KIF20A KIF20B KIF21A KIF22 KIF23 KIF2A KIF2C KIF4A KIF5B KIF5C KIFBP KIFC1 KLF9 KLHDC8A KLHL23 KLK10 KMT5A KNL1 KNOP1 KNSTRN KNTC1 KPNA2 KPNB1 KREMEN1 KRTCAP2 KTN1 LAMA4 LAMC1 LAMP5 LAPTM4A LAPTM4B LBH LBR LCA5 LCAT LCORL LDHA LDHB LEMD1 LEPROT LGALS1 LGALS3 LGALS3BP LGI1 LGI2 LGR4 LHFPL6 LHX2 LIFR LIG1 LIMA1 LIMCH1 LIMS1 LIPG LMF2 LMNA LMNB1 LMNB2 LMO1 LMO2 LMO3 LMO4 LMO7 LONRF1 LOXL1 LPIN2 LRATD1 LRATD2 LRP4 LRR1 LRRC10B LRRC17 LRRC59 LRRCC1 LRRN1 LRRN3 LRRTM3 LSM10 LSM2 LSM3 LSM4 LSM5 LSM7 LSM8 LTBP1 LTBP3 LUZP1 LY6E LY96 LYPD1 LYRM2 LYRM4 LZTS1 MACF1 MACROH2A1 MAD2L1 MAD2L2 MAF MAF1 MAFB MAGED1 MAGED2 MAGOHB MALT1 MAML2 MAN2A1 MANF MAP1B MAP1LC3A MAP1LC3B MAP2 MAP2K5 MAP3K1 MAP3K20 MAP4K4 MAP6 MAPK10 MAPK4 MAPRE1 MARCKS MARCKSL1 MASTL MAT2A MATN2 MAZ MBIP MBNL2 MBOAT2 MCM10 MCM2 MCM3 MCM4 MCM5 MCM6 MCM7 MCM8 MCUB MCUR1 MDFI MDGA2 MDH1 MDK ME2 MEA1 MED13L MEF2A MEF2C MEIS2 MEIS3 MELK MESD MEST METAP2 METRN METRNL METTL9 MEX3A MFAP2 MFGE8 MGAT5 MGME1 MGMT MGP MGST3 MIF MIS18A MIS18BP1 MKI67 MKNK2 MLC1 MLF2 MLLT11 MMD MMP14 MMP2 MMP24OS MND1 MNS1 MNX1 MOB1B MOCS2 MORF4L1 MORF4L2 MOXD1 MPHOSPH9 MRC2 MRE11 MRFAP1 MRPL11 MRPL13 MRPL14 MRPL17 MRPL18 MRPL22 MRPL3 MRPL41 MRPL51 MRPL55 MRPL57 MRPS16 MRPS26 MRPS30 MRPS34 MRPS6 MSANTD4 MSH2 MSH6 MSI1 MSI2 MSMO1 MSRA MT-ATP8 MT-CO3 MT-CYB MT-ND1 MT-ND3 MT1F MT1G MT1M MT1X MT2A MT3 MTCH2 MTCL1 MTCL2 MTSS1 MTTP MVP MXD3 MXD4 MXI1 MYBL1 MYBL2 MYBPC1 MYEF2 MYH10 MYL12A MYL12B MYL6 MYLK MYO10 MYO1E MYO6 MZT1 MZT2A MZT2B N4BP2L2 NAA38 NAA50 NACA NAE1 NAGK NAMPT NANOS1 NAP1L1 NAP1L4 NASP NAV1 NAXE NBL1 NCAM1 NCAN NCAPD2 NCAPD3 NCAPG NCAPG2 NCAPH NCAPH2 NCK2 NCOR1 NCOR2 NDC80 NDE1 NDFIP1 NDN NDUFA3 NDUFA6 NDUFAF3 NDUFAF8 NDUFB1 NDUFB11 NDUFB2 NDUFB4 NDUFB9 NDUFC2 NDUFS6 NDUFS8 NEDD1 NEDD4L NEDD9 NEFL NEIL3 NEK2 NELFE NEMP1 NEO1 NES NEXN NFATC2IP NFE2L2 NFIA NFIX NFKBIA NGFR NGRN NIBAN1 NICOL1 NINJ1 NIPA2 NIPAL3 NKAIN3 NKAIN4 NKX2-1 NKX2-2 NKX6-2 NLGN1 NMB NME1 NME2 NME3 NME4 NMU NNT NOG NONO NOP53 NOP56 NOS1AP NOTCH1 NOVA1 NPAS3 NPB NPC2 NPNT NPY NPY2R NQO1 NR2F1 NR3C1 NRCAM NREP NRG1 NRGN NRIP1 NRM NRN1 NRP1 NRP2 NRXN3 NSD2 NSG1 NSL1 NSMCE4A NT5DC2 NTAN1 NTN1 NTNG1 NTRK2 NUCB2 NUCKS1 NUCLEOLIN NUDC NUDCD2 NUDT1 NUDT15 NUDT21 NUDT3 NUDT4 NUDT5 NUDT8 NUF2 NUP107 NUP37 NUP50 NUPR1 NUSAP1 NUTF2 NXN OAF OBSL1 ODC1 OGFRL1 OIP5 OLFM2 OMG ORC6 OSBPL1A OST4 OTX2 OXA1L P3H2 PA2G4 PAFAH1B3 PAGR1 PAICS PAIP2 PALLD PAM PARP1 PARP2 PARPBP PAWR PAXX PBK PBX1 PBX3 PBXIP1 PCBD1 PCBP1 PCBP4 PCDH10 PCDH20 PCDH7 PCDH9 PCDHGC3 PCLAF PCM1 PCMT1 PCMTD1 PCMTD2 PCNA PCP4 PCSK1N PDCD4 PDCD5 PDE1C PDE4DIP PDE8B PDGFB PDGFC PDGFRA PDIA4 PDIA6 PDLIM1 PDLIM2 PDLIM4 PDLIM5 PDLIM7 PDP1 PDPN PDS5B PEA15 PEG10 PERP PFDN5 PFKL PFKP PFN1 PFN2 PGAM1 PGLS PGP PGRMC1 PHACTR4 PHF19 PHGDH PHIP PHLDA1 PHLDA2 PHLDA3 PHLDB1 PHLPP1 PHPT1 PIF1 PIGX PIH1D1 PIK3C2A PIK3R3 PIMREG PIN1 PIN4 PIP4K2A PIP5K1B PJA2 PKDCC PKMYT1 PLAAT3 PLAAT4 PLAT PLAU PLCG2 PLCH1 PLEKHA5 PLIN2 PLIN3 PLK1 PLOD2 PLP2 PLPP3 PLS3 PLTP PMAIP1 PMEPA1 PMP22 PNISR PNMA2 PNN PNRC1 PNRC2 POC1A PODXL PODXL2 POLD2 POLD3 POLD4 POLE2 POLE3 POLE4 POLK POLR2I POLR3GL POLR3K PON2 POP7 POU3F2 POU3F4 PPA1 PPDPF PPFIBP1 PPIA PPIF PPIG PPIH PPM1G PPP1CA PPP1CB PPP1CC PPP1R14B PPP1R14C PPP1R35 PPP2CA PPP2CB PPP2R2A PPP2R2B PPP2R3B PPP3CA PPP4C PPP4R2 PRAF2 PRC1 PRDM1 PRDX1 PRDX2 PRDX3 PRDX5 PRELID1 PREX1 PRIM1 PRIM2 PRKACB PRKD3 PRKDC PRMT1 PRMT2 PROM1 PROS1 PRPS1 PRPSAP1 PRR11 PRR7 PRSS23 PRTFDC1 PRUNE2 PRXL2A PSAP PSAT1 PSD3 PSIP1 PSMA3 PSMA4 PSMA7 PSMB6 PSMB8 PSMB9 PSMC1 PSMC3 PSMC3IP PSMD1 PSMD10 PSMD11 PSMD14 PSMD2 PSMG3 PSPC1 PSRC1 PTAR1 PTBP1 PTEN PTGES PTGES3 PTGR1 PTK2 PTMA PTMS PTN PTP4A2 PTPRA PTPRG PTPRZ1 PTTG1 PTTG1IP PTX3 PUF60 PUM1 PWWP2A PXMP2 PYGB QKI QPRT QSER1 QSOX1 RAB13 RAB1A RAB31 RAB34 RAB3IP RAB5A RAB5IF RAB8A RAB9A RABL6 RAC1 RAC3 RACGAP1 RACK1 RAD21 RAD23A RAD51AP1 RAD51C RAI14 RALBP1 RALGAPA2 RALY RAMP1 RAN RANBP1 RANGAP1 RAP2C RB1 RBBP4 RBBP7 RBBP8 RBL1 RBM17 RBM25 RBM3 RBM4 RBM8A RBMX RBP1 RBP7 RBPJ RCAN1 RCAN2 RCAN3 RCN2 RDX RECQL REEP2 REEP4 REEP5 RER1 RERE RFC2 RFC3 RFC4 RFC5 RFLNB RFTN2 RFWD3 RFX4 RFXANK RGS10 RGS17 RGS3 RGS5 RHAG RHEB RHNO1 RHOA RHOBTB3 RHOJ RHOQ RIC3 RIF1 RND3 RNF180 RNF5 RNPS1 ROBO2 ROMO1 RORB RPA1 RPA3 RPE65 RPL10 RPL10A RPL11 RPL12 RPL13 RPL13A RPL14 RPL15 RPL17 RPL18 RPL18A RPL19 RPL21 RPL22 RPL22L1 RPL23 RPL23A RPL24 RPL26 RPL27A RPL28 RPL29 RPL3 RPL30 RPL31 RPL32 RPL34 RPL35A RPL36 RPL36A RPL37 RPL37A RPL39 RPL4 RPL41 RPL5 RPL7 RPL7A RPL9 RPN2 RPP21 RPP30 RPS11 RPS12 RPS13 RPS14 RPS15A RPS16 RPS18 RPS19 RPS2 RPS21 RPS23 RPS24 RPS25 RPS27 RPS27A RPS27L RPS28 RPS29 RPS3 RPS3A RPS5 RPS6 RPS6KA2 RPS6KA5 RPS7 RPS8 RPS9 RPSA RRAGD RRAS RRBP1 RRM1 RRM2 RRS1 RSF1 RSRC1 RSRP1 RTKN2 RTL8A RTN1 RTN4 RUFY3 RUNX2 RUVBL1 RUVBL2 RYBP S100A10 S100A11 S100A13 S100A16 S100A6 S100B SAC3D1 SACK1D SACS SAE1 SAMD1 SAMD11 SAP30 SAPCD2 SARAF SARNP SASS6 SCAND1 SCARA3 SCCPDH SCD5 SCG2 SCN1A SCP2 SCRG1 SCRN1 SDC2 SDCBP SDF2L1 SEC11C SEC14L1 SEC14L2 SEC61B SELENBP1 SELENOK SELENOM SELENOP SELENOW SEMA3A SEMA3C SEMA5A SEMA6A SEMA6D SEPHS1 SEPTIN10 SEPTIN11 SEPTIN2 SEPTIN4 SEPTIN7 SEPTIN9 SERBP1 SERF2 SERINC5 SERPINA3 SERPINE1 SERPINE2 SERPINH1 SESN3 SET SEZ6L SF3B2 SFPQ SGCE SGK1 SGMS1 SGO1 SGO2 SH3BGRL SH3BP4 SH3BP5 SH3GLB1 SHB SHCBP1 SHROOM3 SHTN1 SIPA1L1 SIPA1L2 SIVA1 SKA1 SKA2 SKA3 SKIL SKP1 SLBP SLC10A4 SLC16A9 SLC1A2 SLC1A3 SLC20A2 SLC25A1 SLC25A33 SLC25A5 SLC25A51 SLC25A6 SLC26A2 SLC2A4RG SLC35B1 SLC35E3 SLC35E4 SLC35F1 SLC43A2 SLC44A1 SLC4A4 SLC4A7 SLF2 SLIT2 SMAGP SMAP1 SMARCA4 SMARCA5 SMARCC1 SMARCE1 SMC1A SMC2 SMC3 SMC4 SMC5 SMCHD1 SMIM19 SMIM3 SMIM30 SMS SNAPIN SNCA SNED1 SNF8 SNRNP25 SNRNP40 SNRPA SNRPA1 SNRPB SNRPC SNRPD1 SNRPD3 SNRPE SNRPF SNRPG SNRPN SNTG1 SNX3 SNX5 SNX7 SOBP SOCS1 SOD2 SON SORBS2 SORT1 SOX1 SOX11 SOX12 SOX2 SOX21 SOX4 SOX5 SOX6 SOX8 SOX9 SPAG16 SPAG5 SPARC SPARCL1 SPATA33 SPATA6 SPATS2L SPC24 SPC25 SPCS2 SPDL1 SPECC1 SPHK1 SPIRE1 SPOCD1 SPOCK1 SPON2 SPP1 SPRY1 SPRY2 SPRY4 SPTBN1 SQLE SQSTM1 SREBF1 SRGAP1 SRGAP2 SRGAP2C SRGAP3 SRI SRM SRP9 SRPK1 SRPX SRPX2 SRR SRRM1 SRRT SRSF1 SRSF10 SRSF2 SRSF3 SRSF7 SRSF9 SSB SSR3 SSRP1 SSX2IP ST3GAL4 ST3GAL5 ST6GALNAC5 ST8SIA5 STAC2 STARD3NL STAT2 STAT3 STIL STIM2 STIP1 STK17A STK32A STK33 STK39 STMN1 STRAP STX2 STXBP6 SUB1 SUCLG1 SUCO SUGP2 SULF2 SUMO2 SUPT16H SUZ12 SVBP SVIL SVIP SYNCRIP SYNE2 SYNM SYT11 SYT14 TACC1 TACC3 TAF15 TAF7 TAGLN TAGLN2 TASP1 TAX1BP1 TBCB TCEAL4 TCERG1 TCF12 TCF19 TCF20 TCF4 TCIM TCP1 TDG TECR TEDC1 TENM1 TENM3 TENT5A TERF2IP TEX30 TFAP2B TFCP2L1 TFDP1 TFPI TGFB1I1 TGIF1 THBS1 THOC3 THRAP3 TIAM1 TIAM2 TIMCC TIMELESS TIMM10 TIMM8B TIMP1 TIMP4 TK1 TKT TLE1 TLE2 TLE4 TLE5 TLR4 TM7SF2 TMBIM6 TMED9 TMEFF2 TMEM106C TMEM107 TMEM108 TMEM123 TMEM131 TMEM132A TMEM158 TMEM160 TMEM170B TMEM176A TMEM176B TMEM218 TMEM237 TMEM47 TMEM97 TMOD1 TMPO TMSB10 TMSB15A TMSB4X TMT1B TMX1 TNC TNFRSF12A TNIK TNIP2 TNKS TNPO1 TNPO3 TNRC6B TOMM40 TOMM5 TOMM7 TOP2A TOP2B TOPBP1 TOX3 TP53I11 TP53I13 TP53INP1 TPD52L1 TPGS2 TPI1 TPM1 TPM2 TPM3 TPM4 TPR TPRKB TPT1 TPX2 TRA2B TRAF4 TRAPPC5 TRIM2 TRIM24 TRIM28 TRIM8 TRIO TRIOBP TRIP13 TRIR TRMT9B TRNP1 TROAP TSC22D1 TSC22D3 TSC22D4 TSHZ2 TSN TSPAN3 TSPAN6 TSPYL1 TTC28 TTC3 TTC9 TTF2 TTK TTL TTYH1 TUBA1A TUBA1B TUBA1C TUBB TUBB1 TUBB2A TUBB2B TUBB4B TUBB6 TUBG1 TUSC3 TWSG1 TXNIP TXNL4A TXNRD1 TYMS U2SURP UACA UBA2 UBALD2 UBC UBE2A UBE2C UBE2D2 UBE2E3 UBE2F UBE2H UBE2I UBE2J1 UBE2K UBE2L3 UBE2M UBE2N UBE2S UBE2T UBL3 UBL5 UBR7 UBXN4 UCHL1 UCHL5 UCP2 UFD1 UHRF1 UNC5B UPP1 UQCC2 UQCC3 UQCR10 UQCRC1 UQCRFS1 UROS USP1 USP14 USP46 VAMP5 VANGL2 VAV3 VBP1 VCAN VCL VCP VDAC1 VDAC3 VEGFB VIM VMA21 VMP1 VPS28 VPS29 VPS35 VRK1 VWA1 WBP1 WDR1 WDR11 WDR54 WDR76 WEE1 WLS WNT1 WSB1 WSCD1 XBP1 XPO1 XPR1 XRCC5 XRCC6 YBX1 YBX3 YEATS4 YPEL3 YWHAE YWHAH YWHAQ YWHAZ ZBTB16 ZCRB1 ZDHHC12 ZDHHC2 ZEB1 ZFAND5 ZFAND6 ZFP36 ZFP91 ZIC1 ZKSCAN1 ZMAT3 ZMIZ1 ZNF106 ZNF217 ZNF24 ZNF292 ZNF326 ZNF385A ZNF385D ZNF428 ZNF436 ZNF462 ZNF483 ZNF706 ZNF714 ZNRF3 ZWILCH ZWINT
Column: 41467_2025_60194_MOESM4_ESM.xlsx-hNSPC_subset-Unnamed_0

Genes (2276): A2M AAK1 AAMDC ABAT ABCA1 ABCC3 ABCD3 ABCF1 ABI2 ABRACL ACADM ACAT2 ACER3 ACOX2 ACP1 ACSL3 ACTA2 ACTB ACTG1 ACTL6A ACTR3 ACTR3B ACYP1 ADAM9 ADAMTS3 ADD2 ADD3 ADGRG1 ADGRL3 ADGRV1 ADH5 ADI1 ADK ADM ADRM1 AGO3 AGPAT5 AHCYL2 AHNAK AHR AHSA1 AIF1L AK1 AK3 AK6 AKAP12 AKAP13 AKAP6 AKAP9 ALDH1A1 ALDH1A3 ALDH7A1 ALDH9A1 ALKAL2 ALYREF AMD1 ANAPC11 ANAPC15 ANAPC16 ANGPTL4 ANKRD9 ANKS1B ANLN ANP32A ANP32B ANP32E ANPEP ANTKMT ANTXR1 ANXA11 ANXA2 ANXA6 AOPEP AP1S1 AP1S2 AP2S1 APC APC2 APLP1 APOE APP APPL1 APPL2 AQP1 AQP4 AR ARAP2 ARF3 ARFGAP3 ARHGAP10 ARHGAP11A ARHGAP24 ARHGAP29 ARHGAP33 ARHGAP5 ARHGEF9 ARID1B ARID4A ARID5A ARID5B ARL3 ARL4D ARL5A ARL6IP1 ARL6IP5 ARL6IP6 ARNT2 ARPC1A ARPC1B ARPC2 ARPC3 ARPC5 ARPC5L ARPP19 ARRDC3 ARX ASAH1 ASCL1 ASF1B ASPH ASPM ASRGL1 ATAD2 ATAD5 ATF4 ATF7IP ATG3 ATOH8 ATP13A2 ATP1A1 ATP1A2 ATP1B2 ATP1B3 ATP2A2 ATP2B1 ATP2B4 ATP5F1B ATP5F1C ATP5F1E ATP5MC1 ATP5MC3 ATP5ME ATP5MF ATP5MK ATP5PO ATP6AP1 ATP6V0E2 ATP6V1G1 ATRX ATXN1 AURKA AURKAIP1 AURKB B2M B3GALT1 B3GLCT B4GALNT4 B4GALT1 BAALC BACC1 BAG2 BANF1 BARD1 BASP1 BAX BAZ1A BAZ1B BAZ2B BBLN BCAP29 BCHE BCL2L12 BCL3 BCL7C BDH2 BEST3 BEX1 BEX2 BICD1 BIRC5 BLM BLOC1S1 BMAL1 BMERB1 BMP7 BMPR1A BNIP3L BOC BOLA2 BOLA3 BPTF BRCA1 BRCA2 BRD7 BRD8 BRINP1 BRIP1 BSCL2 BTF3 BTG1 BTG2 BTG3 BUB1 BUB1B BUB3 BUD31 BZW1 C11orf96 C12orf75 C18orf32 C19orf53 C1QL1 C1QTNF6 C1orf122 C1orf35 C1orf54 C21orf58 C6orf62 C9orf40 CA12 CACNA1A CACNB2 CACNG8 CACYBP CADM1 CADM4 CADPS CALCOCO1 CALD1 CALM1 CALM2 CALM3 CALU CALY CAMK2N1 CAMTA1 CANX CAP2 CAPZB CARHSP1 CARMIL1 CASD1 CASP8AP2 CASTOR1 CAV1 CAV2 CAVIN1 CAVIN3 CBR3 CBX1 CBX3 CBX5 CCAR1 CCDC14 CCDC160 CCDC167 CCDC18 CCDC28B CCDC34 CCDC80 CCDC82 CCDC85B CCDC88A CCDC90B CCN1 CCN2 CCNA2 CCNB1 CCNB2 CCND1 CCND2 CCNE2 CCNF CCNG1 CCNI CCP110 CCT2 CCT4 CCT5 CCT6A CD24 CD320 CD44 CD47 CD59 CD81 CD9 CD99 CDC20 CDC25B CDC25C CDC27 CDC42 CDC42EP3 CDC45 CDC6 CDCA2 CDCA3 CDCA4 CDCA5 CDCA7L CDCA8 CDH4 CDH6 CDH7 CDK1 CDK2 CDK2AP1 CDK2AP2 CDK4 CDK5RAP2 CDK6 CDKN2C CDKN2D CDKN3 CDO1 CDON CDT1 CEBPB CEBPD CEBPZOS CELF2 CEMIP CEMIP2 CEND1 CENPA CENPE CENPF CENPH CENPK CENPL CENPM CENPN CENPO CENPQ CENPS CENPU CENPV CENPW CENPX CEP135 CEP152 CEP295 CEP55 CEP57 CEP57L1 CEP70 CEP78 CEP97 CERT1 CES1 CETN2 CFAP298 CFI CFL1 CHAF1A CHCHD2 CHCHD3 CHCHD5 CHD1 CHD7 CHEK1 CHL1 CHLSN CHN1 CHPT1 CHRM3 CHRNA9 CHST7 CHURC1 CIB2 CILK1 CIP2A CIRBP CIRSR CISD2 CIT CITED4 CKAP2 CKAP2L CKAP5 CKB CKLF CKS1B CKS2 CLIC1 CLSPN CLSTN1 CLU CMC2 CMSS1 CMTM6 CMTM8 CNIH2 CNIH4 CNKSR3 CNN2 CNN3 CNOT7 CNR1 CNRIP1 CNTLN CNTNAP3B CNTRL COA1 COL11A1 COL14A1 COL18A1 COL23A1 COL4A1 COL4A2 COL4A5 COL4A6 COL6A2 COL8A1 COL9A3 COLGALT2 COMMD4 COMT COPE COPRS COPS3 COPS6 COPS8 COPS9 COQ2 CORO1C COTL1 COX16 COX17 COX20 COX5A COX5B COX6A1 COX6C COX7A2 COX7B COX8A COXFA4 CPAP CPE CPNE2 CPNE4 CPNE8 CPXM1 CRH CRIM1 CRIP2 CRMP1 CRYAB CSE1L CSF1 CSPG5 CSRP1 CSRP2 CST3 CSTF3 CSTPP1 CTCF CTH CTNNAL1 CTNNBIP1 CTNND2 CTSA CTSC CTSD CTSF CTXN1 CTXND1 CXADR CXCL14 CXXC5 CYB5A CYCS CYP1B1 CYP51A1 DAAM1 DAG1 DAPL1 DBF4 DBI DBN1 DBNDD2 DCAF13 DCAF7 DCBLD2 DCC DCK DCLK1 DCLK2 DCP2 DCTPP1 DCUN1D5 DCXR DDAH1 DDAH2 DDIT4 DDR1 DDT DDX24 DDX39A DDX39B DDX46 DDX5 DEK DEPDC1 DEPDC1B DERA DESI2 DGKG DHCR24 DHFR DHRS3 DHX32 DHX40 DIAPH1 DIAPH3 DIP2B DKC1 DKK1 DKK3 DLG5 DLGAP5 DLX1 DLX2 DLX5 DLX6 DNAJA1 DNAJC1 DNAJC9 DNMT1 DOCK5 DOK5 DPF3 DPP7 DPY30 DPYD DPYSL2 DPYSL3 DPYSL5 DRAP1 DSCC1 DSEL DSN1 DSTN DTD1 DTL DTNA DTYMK DUSP1 DUSP23 DUSP4 DUSP6 DUT DYNC1I2 DYNC2I2 DYNLL1 DYNLT1 DYNLT2B E2F1 E2F7 E2F8 EBP EBPL ECHDC1 ECHS1 ECI1 ECI2 ECT2 EDN3 EDNRB EEA1 EEF1A1 EEF1B2 EEF1E1 EEF1G EEF2 EFEMP1 EFNA5 EFNB1 EFNB2 EFR3B EFTUD2 EHD4 EI24 EIF2S1 EIF3D EIF3E EIF4A1 EIF4A2 EIF4A3 EIF4B EIF4E EIF4EBP1 EIF4G3 EIF5 EIF6 ELAVL1 ELOB ELOC ELOVL2 ELOVL5 ELP5 ELP6 EMC9 EMID1 EMP1 EMP2 EMP3 ENC1 ENDOD1 ENO1 ENOPH1 ENY2 EPB41L2 EPB41L3 EPB41L4A EPCIP EPS8 ERG28 ERH ERP29 ERRFI1 ESCO2 ESF1 ETHE1 ETV1 ETV3 ETV5 EVA1C EVI5 EWSR1 EXOSC8 EXOSC9 EXTL3 EYA4 EZH2 EZR F2R F3 FABP5 FABP7 FADS1 FAF1 FAM107A FAM107B FAM111A FAM111B FAM117A FAM135A FAM161A FAM181A FAM181B FAM184A FAM20C FAM229B FAM3C FAM43A FANCA FANCD2 FANCG FANCI FAR1 FARP1 FAT1 FAU FBL FBXO32 FBXO5 FBXW7 FCGRT FDFT1 FDPS FEN1 FER FERMT2 FEZ1 FEZ2 FGFBP2 FGFBP3 FH FHL1 FHL2 FHOD3 FIBP FIP1L1 FJX1 FKBP1B FKBP3 FKBP5 FKBP8 FLOT1 FMNL2 FN1 FNBP1 FNDC4 FOS FOSL1 FOSL2 FOXD3 FOXG1 FOXM1 FOXN3 FOXO1 FOXO3 FOXP1 FREM2 FRMD4B FRRS1L FSTL1 FTH1 FTL FUBP1 FUCA2 FUNDC1 FUS FUT8 FXYD6 FZD2 FZD3 FZD5 FZD7 FZD8 G0S2 G2E3 GABARAP GABBR2 GAD1 GADD45A GADD45B GADD45G GALNT10 GALNT2 GAMT GAP43 GAPDH GART GAS2L3 GBP2 GCHFR GCSH GDF11 GET3 GFAP GFPT2 GFRA1 GGCT GGH GINS1 GINS2 GJA1 GJC1 GLG1 GLIPR1 GLO1 GLOD4 GLRX3 GLRX5 GLUD1 GLUL GMNN GMPR GMPS GNB2 GNG10 GNG11 GNG12 GNG2 GNG5 GOLM1 GOLM2 GPAA1 GPC6 GPCPD1 GPD1L GPM6A GPM6B GPN3 GPR162 GPR37 GPRC5B GPSM2 GPX3 GPX4 GPX8 GRIA1 GRIA3 GRIA4 GRIN2A GRIN2B GRK6 GSE1 GSPT1 GSPT2 GSR GSTA4 GSTM3 GSTO1 GSTP1 GTF2A2 GTF2F2 GTF2H5 GTF2I GTF3A GTF3C6 GTSE1 GUK1 GYPC H1-0 H1-10 H1-2 H1-3 H1-4 H1-5 H2AC11 H2AC12 H2AC16 H2AC20 H2AC25 H2AC6 H2AX H2AZ1 H2AZ2 H3-3A H3C2 H3C4 H3C8 H4C3 H4C5 HACD3 HADH HAT1 HAUS1 HAUS6 HAUS8 HCFC1R1 HCN1 HDAC2 HDDC2 HDGFL3 HELLS HES1 HES4 HES6 HEY1 HGF HIF1A HIGD1A HIKESHI HINT1 HINT2 HIP1 HIPK2 HIRIP3 HJURP HLA-A HLA-B HLA-C HLA-E HLTF HMGA1 HMGB1 HMGB2 HMGB3 HMGCS1 HMGN1 HMGN2 HMGN3 HMGXB4 HMMR HNRNPA0 HNRNPA1 HNRNPA2B1 HNRNPA3 HNRNPAB HNRNPC HNRNPD HNRNPDL HNRNPF HNRNPH1 HNRNPH3 HNRNPK HNRNPL HNRNPM HNRNPR HNRNPU HNRNPUL1 HNRNPUL2 HOMER2 HOMER3 HOPX HP1BP3 HPD HPF1 HRAS HRH2 HS3ST3A1 HSD17B10 HSD17B12 HSDL2 HSP90AA1 HSP90B1 HSPA1A HSPA5 HSPA8 HSPB1 HSPB3 HSPD1 HSPE1 HSPH1 HTRA1 HYAL2 IAH1 ICMT ID1 ID2 ID3 ID4 IDH1 IDH2 IDI1 IDS IER3 IER3IP1 IER5L IFI16 IFI27 IFI27L1 IFI27L2 IFITM2 IFITM3 IFT22 IFT25 IGBP1 IGDCC3 IGFBP3 IGFBP5 IGFBP6 IGFBP7 IGFBPL1 IKBIP IL11RA IL1R1 IL6ST ILF2 ILF3 ILK IMMP1L IMMP2L IMMT IMPA2 IMPDH2 INAFM1 INCENP ING2 INSM1 INSYN1 IPO5 IRF2BPL IRF9 ISCA2 ISYNA1 ITGA10 ITGAE ITGAV ITGB1BP1 ITGB3BP ITGB4 ITGB5 ITGB8 ITM2B ITM2C ITPR2 ITPRID2 ITSN1 JAG1 JAGN1 JAM2 JPH1 JPT1 JPT2 JUN JUNB KAT6B KAT7 KAZN KCND3 KCNE4 KCNF1 KCNIP4 KCNMA1 KCNQ2 KDELR2 KDM5B KDM6B KHDRBS1 KHDRBS3 KIAA0586 KIDINS220 KIF11 KIF14 KIF15 KIF18A KIF1A KIF1B KIF20A KIF20B KIF21A KIF22 KIF23 KIF2A KIF2C KIF4A KIF5B KIF5C KIFBP KIFC1 KLF9 KLHDC8A KLHL23 KMT5A KNL1 KNOP1 KNSTRN KNTC1 KPNA2 KPNB1 KREMEN1 KRTCAP2 KTN1 LAMA4 LAMC1 LAMP5 LAPTM4A LAPTM4B LBH LBR LCA5 LCAT LCORL LDHA LDHB LEMD1 LEPROT LGALS1 LGALS3 LGALS3BP LGI1 LGI2 LGR4 LHFPL6 LHX2 LIFR LIG1 LIMA1 LIMCH1 LIMS1 LIPG LMF2 LMNA LMNB1 LMNB2 LMO1 LMO2 LMO3 LMO4 LMO7 LONRF1 LOXL1 LPIN2 LRATD1 LRATD2 LRP4 LRR1 LRRC10B LRRC17 LRRC59 LRRCC1 LRRN1 LRRN3 LRRTM3 LSM10 LSM2 LSM3 LSM4 LSM5 LSM7 LSM8 LTBP1 LTBP3 LUZP1 LY6E LY96 LYPD1 LYRM2 LYRM4 LZTS1 MACF1 MACROH2A1 MAD2L1 MAD2L2 MAF MAFB MAGED1 MAGED2 MAGOHB MALT1 MAML2 MAN2A1 MANF MAP1B MAP1LC3A MAP1LC3B MAP2 MAP2K5 MAP3K1 MAP3K20 MAP4K4 MAP6 MAPK10 MAPK4 MAPRE1 MARCKS MARCKSL1 MASTL MAT2A MATN2 MAZ MBIP MBNL2 MBOAT2 MCM10 MCM2 MCM3 MCM4 MCM5 MCM6 MCM7 MCM8 MCUB MCUR1 MDFI MDGA2 MDH1 MDK ME2 MEA1 MED13L MEF2A MEF2C MEIS2 MEIS3 MELK MESD MEST METAP2 METRN METRNL METTL9 MEX3A MFAP2 MFGE8 MGAT5 MGME1 MGMT MGP MGST3 MIF MIS18A MIS18BP1 MKI67 MKNK2 MLC1 MLF2 MLLT11 MMD MMP14 MMP2 MMP24OS MND1 MNS1 MNX1 MOB1B MOCS2 MORF4L1 MORF4L2 MOXD1 MPHOSPH9 MRC2 MRE11 MRFAP1 MRPL11 MRPL13 MRPL14 MRPL17 MRPL18 MRPL22 MRPL3 MRPL41 MRPL51 MRPL55 MRPL57 MRPS16 MRPS26 MRPS30 MRPS34 MRPS6 MSANTD4 MSH2 MSH6 MSI1 MSI2 MSMO1 MSRA MT-ATP8 MT-CO3 MT-CYB MT-ND1 MT-ND3 MT1F MT1G MT1M MT1X MT2A MT3 MTCH2 MTCL1 MTCL2 MTSS1 MTTP MVP MXD3 MXD4 MXI1 MYBL1 MYBL2 MYBPC1 MYEF2 MYH10 MYL12A MYL12B MYL6 MYLK MYO10 MYO1E MYO6 MZT1 MZT2A MZT2B N4BP2L2 NAA38 NAA50 NACA NAE1 NAGK NAMPT NANOS1 NAP1L1 NAP1L4 NASP NAV1 NAXE NBL1 NCAM1 NCAN NCAPD2 NCAPD3 NCAPG NCAPG2 NCAPH NCAPH2 NCK2 NCOR1 NCOR2 NDC80 NDE1 NDFIP1 NDN NDUFA3 NDUFA6 NDUFAF3 NDUFAF8 NDUFB1 NDUFB2 NDUFB4 NDUFB9 NDUFC2 NDUFS6 NDUFS8 NEDD1 NEDD4L NEDD9 NEFL NEIL3 NEK2 NELFE NEMP1 NEO1 NES NEXN NFATC2IP NFE2L2 NFIA NFIX NFKBIA NGFR NGRN NIBAN1 NICOL1 NINJ1 NIPA2 NIPAL3 NKAIN3 NKAIN4 NKX2-1 NKX2-2 NKX6-2 NLGN1 NMB NME1 NME2 NME3 NME4 NMU NNT NOG NONO NOP53 NOP56 NOS1AP NOTCH1 NOVA1 NPAS3 NPB NPC2 NPNT NPY NPY2R NQO1 NR2F1 NR3C1 NRCAM NREP NRG1 NRGN NRIP1 NRM NRN1 NRP1 NRP2 NRXN3 NSD2 NSG1 NSL1 NSMCE4A NT5DC2 NTAN1 NTN1 NTNG1 NTRK2 NUCB2 NUCKS1 NUCLEOLIN NUDC NUDCD2 NUDT1 NUDT15 NUDT21 NUDT3 NUDT4 NUDT5 NUDT8 NUF2 NUP107 NUP37 NUP50 NUPR1 NUSAP1 NUTF2 NXN OAF OBSL1 ODC1 OGFRL1 OIP5 OLFM2 OMG ORC6 OSBPL1A OST4 OTX2 OXA1L P3H2 PA2G4 PAFAH1B3 PAGR1 PAICS PAIP2 PALLD PAM PARP1 PARP2 PARPBP PAWR PAXX PBK PBX1 PBX3 PBXIP1 PCBD1 PCBP1 PCBP4 PCDH10 PCDH20 PCDH7 PCDH9 PCDHGC3 PCLAF PCM1 PCMT1 PCMTD1 PCMTD2 PCNA PCP4 PCSK1N PDCD4 PDCD5 PDE1C PDE4DIP PDE8B PDGFB PDGFC PDGFRA PDIA4 PDIA6 PDLIM1 PDLIM2 PDLIM4 PDLIM5 PDLIM7 PDP1 PDPN PDS5B PEA15 PEG10 PERP PFDN5 PFKL PFKP PFN1 PFN2 PGAM1 PGLS PGP PGRMC1 PHACTR4 PHF19 PHGDH PHIP PHLDA1 PHLDA2 PHLDA3 PHLDB1 PHLPP1 PHPT1 PIF1 PIGX PIH1D1 PIK3C2A PIK3R3 PIMREG PIN1 PIN4 PIP4K2A PIP5K1B PJA2 PKDCC PKMYT1 PLAAT3 PLAAT4 PLAT PLAU PLCG2 PLCH1 PLEKHA5 PLIN2 PLIN3 PLK1 PLOD2 PLP2 PLPP3 PLS3 PLTP PMAIP1 PMEPA1 PMP22 PNISR PNMA2 PNN PNRC1 PNRC2 POC1A PODXL PODXL2 POLD2 POLD3 POLD4 POLE2 POLE3 POLE4 POLK POLR2I POLR3GL POLR3K PON2 POP7 POU3F2 POU3F4 PPA1 PPDPF PPFIBP1 PPIA PPIF PPIG PPIH PPM1G PPP1CA PPP1CB PPP1CC PPP1R14B PPP1R14C PPP1R35 PPP2CA PPP2CB PPP2R2A PPP2R2B PPP2R3B PPP3CA PPP4C PPP4R2 PRAF2 PRC1 PRDM1 PRDX1 PRDX2 PRDX3 PRDX5 PRELID1 PREX1 PRIM1 PRIM2 PRKACB PRKD3 PRKDC PRMT1 PRMT2 PROM1 PROS1 PRPS1 PRPSAP1 PRR11 PRR7 PRSS23 PRTFDC1 PRUNE2 PRXL2A PSAP PSAT1 PSD3 PSIP1 PSMA3 PSMA4 PSMA7 PSMB6 PSMB8 PSMB9 PSMC1 PSMC3 PSMC3IP PSMD1 PSMD10 PSMD11 PSMD14 PSMD2 PSMG3 PSPC1 PSRC1 PTAR1 PTBP1 PTEN PTGES PTGES3 PTGR1 PTK2 PTMA PTMS PTN PTP4A2 PTPRA PTPRG PTPRZ1 PTTG1 PTTG1IP PTX3 PUF60 PUM1 PWWP2A PXMP2 PYGB QKI QPRT QSER1 QSOX1 RAB13 RAB1A RAB31 RAB34 RAB3IP RAB5A RAB5IF RAB8A RAB9A RABL6 RAC1 RAC3 RACGAP1 RACK1 RAD21 RAD23A RAD51AP1 RAD51C RAI14 RALBP1 RALGAPA2 RALY RAMP1 RAN RANBP1 RANGAP1 RAP2C RB1 RBBP4 RBBP7 RBBP8 RBL1 RBM17 RBM25 RBM3 RBM4 RBM8A RBMX RBP1 RBP7 RBPJ RCAN1 RCAN2 RCAN3 RCN2 RDX RECQL REEP2 REEP4 REEP5 RER1 RERE RFC2 RFC3 RFC4 RFC5 RFLNB RFTN2 RFWD3 RFX4 RFXANK RGS10 RGS17 RGS3 RGS5 RHEB RHNO1 RHOA RHOBTB3 RHOJ RHOQ RIC3 RIF1 RND3 RNF180 RNF5 RNPS1 ROBO2 ROMO1 RORB RPA1 RPA3 RPE65 RPL10 RPL10A RPL11 RPL12 RPL13 RPL13A RPL14 RPL15 RPL17 RPL18 RPL18A RPL19 RPL21 RPL22 RPL22L1 RPL23 RPL23A RPL24 RPL26 RPL27A RPL28 RPL29 RPL3 RPL30 RPL31 RPL32 RPL34 RPL35A RPL36 RPL36A RPL37 RPL37A RPL39 RPL4 RPL41 RPL5 RPL7 RPL7A RPL9 RPN2 RPP21 RPP30 RPS11 RPS12 RPS13 RPS14 RPS15A RPS16 RPS18 RPS19 RPS2 RPS21 RPS23 RPS24 RPS25 RPS27 RPS27A RPS27L RPS28 RPS29 RPS3 RPS3A RPS5 RPS6 RPS6KA2 RPS6KA5 RPS7 RPS8 RPS9 RPSA RRAGD RRAS RRBP1 RRM1 RRM2 RRS1 RSF1 RSRC1 RSRP1 RTKN2 RTL8A RTN1 RTN4 RUFY3 RUNX2 RUVBL1 RUVBL2 RYBP S100A10 S100A11 S100A13 S100A16 S100A6 S100B SAC3D1 SACK1D SACS SAE1 SAMD1 SAMD11 SAP30 SAPCD2 SARAF SARNP SASS6 SCAND1 SCARA3 SCCPDH SCD5 SCG2 SCN1A SCP2 SCRG1 SCRN1 SDC2 SDCBP SDF2L1 SEC11C SEC14L1 SEC14L2 SEC61B SELENBP1 SELENOK SELENOM SELENOP SELENOW SEMA3A SEMA3C SEMA5A SEMA6A SEMA6D SEPHS1 SEPTIN10 SEPTIN11 SEPTIN2 SEPTIN4 SEPTIN7 SEPTIN9 SERBP1 SERF2 SERINC5 SERPINA3 SERPINE1 SERPINE2 SERPINH1 SESN3 SET SEZ6L SF3B2 SFPQ SGCE SGK1 SGO1 SGO2 SH3BGRL SH3BP4 SH3BP5 SH3GLB1 SHB SHCBP1 SHROOM3 SHTN1 SIPA1L1 SIPA1L2 SIVA1 SKA1 SKA2 SKA3 SKIL SKP1 SLBP SLC10A4 SLC16A9 SLC1A2 SLC1A3 SLC20A2 SLC25A1 SLC25A33 SLC25A5 SLC25A6 SLC26A2 SLC2A4RG SLC35B1 SLC35E3 SLC35E4 SLC35F1 SLC43A2 SLC44A1 SLC4A4 SLC4A7 SLF2 SLIT2 SMAGP SMAP1 SMARCA4 SMARCA5 SMARCC1 SMARCE1 SMC1A SMC2 SMC3 SMC4 SMC5 SMCHD1 SMIM19 SMIM3 SMIM30 SMS SNAPIN SNCA SNED1 SNF8 SNRNP25 SNRNP40 SNRPA SNRPA1 SNRPB SNRPC SNRPD1 SNRPD3 SNRPE SNRPF SNRPG SNRPN SNTG1 SNX3 SNX5 SNX7 SOBP SOCS1 SOD2 SON SORBS2 SORT1 SOX1 SOX11 SOX2 SOX21 SOX4 SOX5 SOX6 SOX8 SOX9 SPAG16 SPAG5 SPARC SPARCL1 SPATA33 SPATA6 SPATS2L SPC24 SPC25 SPCS2 SPDL1 SPECC1 SPHK1 SPIRE1 SPOCD1 SPOCK1 SPON2 SPP1 SPRY1 SPRY2 SPRY4 SPTBN1 SQLE SQSTM1 SREBF1 SRGAP1 SRGAP2 SRGAP2C SRGAP3 SRI SRM SRP9 SRPK1 SRPX SRPX2 SRR SRRM1 SRRT SRSF1 SRSF10 SRSF2 SRSF3 SRSF7 SRSF9 SSB SSR3 SSRP1 SSX2IP ST3GAL4 ST3GAL5 ST6GALNAC5 ST8SIA5 STAC2 STARD3NL STAT2 STAT3 STIL STIM2 STIP1 STK17A STK32A STK33 STK39 STMN1 STRAP STX2 STXBP6 SUB1 SUCLG1 SUCO SUGP2 SULF2 SUMO2 SUPT16H SUZ12 SVBP SVIL SVIP SYNCRIP SYNE2 SYNM SYT11 SYT14 TACC1 TACC3 TAF15 TAF7 TAGLN TAGLN2 TASP1 TAX1BP1 TBCB TCEAL4 TCERG1 TCF12 TCF19 TCF4 TCIM TCP1 TDG TECR TEDC1 TENM1 TENM3 TENT5A TERF2IP TEX30 TFAP2B TFCP2L1 TFDP1 TFPI TGFB1I1 TGIF1 THBS1 THOC3 THRAP3 TIAM1 TIAM2 TIMCC TIMELESS TIMM10 TIMM8B TIMP1 TIMP4 TK1 TKT TLE1 TLE2 TLE4 TLE5 TLR4 TM7SF2 TMBIM6 TMED9 TMEFF2 TMEM106C TMEM107 TMEM108 TMEM123 TMEM131 TMEM132A TMEM158 TMEM160 TMEM170B TMEM176A TMEM176B TMEM218 TMEM237 TMEM47 TMEM97 TMOD1 TMPO TMSB10 TMSB15A TMSB4X TMT1B TMX1 TNC TNFRSF12A TNIK TNIP2 TNKS TNPO1 TNPO3 TNRC6B TOMM40 TOMM5 TOMM7 TOP2A TOP2B TOPBP1 TOX3 TP53I11 TP53I13 TP53INP1 TPD52L1 TPGS2 TPI1 TPM1 TPM2 TPM3 TPM4 TPR TPRKB TPT1 TPX2 TRA2B TRAF4 TRAPPC5 TRIM2 TRIM24 TRIM28 TRIM8 TRIO TRIOBP TRIP13 TRIR TRMT9B TRNP1 TROAP TSC22D1 TSC22D3 TSC22D4 TSHZ2 TSN TSPAN3 TSPAN6 TSPYL1 TTC28 TTC3 TTC9 TTF2 TTK TTL TTYH1 TUBA1A TUBA1B TUBA1C TUBB TUBB2A TUBB2B TUBB4B TUBB6 TUBG1 TUSC3 TWSG1 TXNIP TXNL4A TXNRD1 TYMS U2SURP UACA UBA2 UBALD2 UBC UBE2A UBE2C UBE2D2 UBE2E3 UBE2F UBE2H UBE2I UBE2J1 UBE2L3 UBE2M UBE2N UBE2S UBE2T UBL3 UBL5 UBR7 UBXN4 UCHL1 UCHL5 UCP2 UFD1 UHRF1 UNC5B UPP1 UQCC2 UQCC3 UQCR10 UQCRC1 UQCRFS1 UROS USP1 USP14 USP46 VAMP5 VANGL2 VAV3 VBP1 VCAN VCL VCP VDAC1 VDAC3 VEGFB VIM VMA21 VMP1 VPS28 VPS29 VPS35 VRK1 VWA1 WBP1 WDR1 WDR54 WDR76 WEE1 WLS WNT1 WSB1 WSCD1 XBP1 XPO1 XPR1 XRCC5 XRCC6 YBX1 YBX3 YEATS4 YPEL3 YWHAE YWHAH YWHAQ YWHAZ ZBTB16 ZCRB1 ZDHHC12 ZDHHC2 ZEB1 ZFAND5 ZFAND6 ZFP36 ZFP91 ZIC1 ZKSCAN1 ZMAT3 ZMIZ1 ZNF106 ZNF217 ZNF24 ZNF292 ZNF326 ZNF385A ZNF385D ZNF428 ZNF436 ZNF462 ZNF483 ZNF706 ZNF714 ZNRF3 ZWILCH ZWINT
Column: 41467_2025_60194_MOESM4_ESM.xlsx-hNSPC_subset-gene

Paper: PMC12125299 (part 1 of 2)
